Paper: PMC8365262
Source: Rummagene, which extracts columns of genes from supplementary tables. Genes are given as human symbols even where the study used another organism, and not in the table's order.

Column: EMBJ-40-e107911-s005.xlsx-Table_EV1-Human_ortholog
Caption: were identified across all samples, accounting for ˜70% of the fission yeast proteome (Table **EV1**)  Table EV1  Click here for additional data file
Genes (1936): AADAT AAMP AANAT AAR2 AASDH AASS AATF ABAT ABCB10 ABCB6 ABCB7 ABCE1 ABCF1 ABCF2 ABCF3 ABHD11 ABHD13 ABT1 ABTB1 ACAT1 ACLY ACO2 ACOT13 ACP1 ACP6 ACSF3 ACSS1 ACTR2 ACTR5 ACTR6 ACTR8 ADA ADAT2 ADAT3 ADCK1 ADCK2 ADCK5 ADHFE1 ADI1 ADK ADRM1 ADSL AFG1L AFG2A AFG3L2 AGMAT AHCTF1 AHCY AHSA1 AIMP1 AK2 ALAD ALDH18A1 ALDH4A1 ALDH5A1 ALG11 ALG12 ALG13 ALG14 ALG2 ALG5 ALG6 ALG8 ALG9 ALKBH1 ALKBH8 ALLC ALYREF AMD1 AMT ANAPC1 ANAPC2 ANAPC4 ANAPC5 ANKZF1 ANLN AP2M1 AP2S1 AP3D1 APEX2 APIP APRT APTX AQR ARCN1 ARF6 ARFGAP1 ARHGAP1 ARIH1 ARL2 ARMC8 ARMH3 ARPC2 ARPC3 ARPC4 ASCC2 ASCC3 ASH2L ASL ASMTL ASNS ASNSD1 ASPG ASPSCR1 ASS1 ATAD1 ATAD5 ATE1 ATG10 ATG13 ATG3 ATG7 ATG9A ATIC ATM ATOX1 ATP13A1 ATP23 ATP5F1A ATP5F1B ATP5F1C ATP5F1D ATP5IF1 ATP5ME ATP5MF ATP5MJ ATP5MK ATP5PB ATP5PD ATP5PF ATP5PO ATP6V0B ATP6V0C ATP6V1A ATP6V1D ATP6V1F ATP6V1H ATPAF1 ATPAF2 ATR AUP1 AURKAIP1 AVL9 B3GALNT2 BAG1 BCAS2 BCCIP BCS1L BDP1 BECN1 BIN3 BLTP2 BMS1 BNIP1 BOLA1 BOLA3 BOP1 BRD8 BRF1 BRIX1 BSDC1 BTAF1 BTF3 BUD13 BUD23 BUD31 BYSL C19orf53 C1D C1QBP C1orf35 C2orf76 C9orf78 CABIN1 CACFD1 CACTIN CAD CAPZB CARNMT1 CARS1 CAT CBR4 CBS CCDC12 CCDC124 CCDC47 CCDC59 CCDC86 CCNDBP1 CCNH CCS CCT2 CCT3 CCT4 CCT5 CCT7 CCT8L2 CD2BP2 CDA CDC123 CDC16 CDC23 CDC26 CDC27 CDC37 CDC40 CDC42 CDC45 CDC5L CDC6 CDC7 CDC73 CDCA8 CDIPT CDK11B CDK5 CDK7 CDK9 CEBPZ CENPK CENPS CENPU CENPX CFDP1 CHAF1A CHCHD4 CHEK2 CHMP1B CHMP2A CHMP3 CHMP5 CHMP6 CHMP7 CHTF18 CHTF8 CIAO2B CIAPIN1 CKAP5 CLINT1 CLN3 CLNS1A CLP1 CLPB CLSPN CMPK1 CMSS1 CNNM4 CNOT1 CNOT2 CNOT3 CNOT4 CNOT9 CNTRL COA1 COA3 COA5 COA6 COA7 COASY COG1 COG2 COG3 COG4 COG5 COG6 COG8 COMT COPA COPB1 COPB2 COPE COPS2 COPS3 COPS4 COPS5 COQ2 COQ3 COQ4 COQ5 COQ6 COQ7 COQ9 COX14 COX15 COX16 COX18 COX20 COX5A COX5B COX7A2L COX7C CPOX CPS1 CPSF1 CPSF2 CPSF3 CRCP CRISPLD2 CRNKL1 CRYM CRYZ CS CSE1L CSNK2B CSTF3 CTDNEP1 CTDP1 CTH CTNNBL1 CTR9 CTSA CTU1 CTU2 CUL1 CUL3 CWC15 CWC22 CWC25 CWC27 CWF19L1 CWH43 CXXC1 CYB5R4 CYB5R5 CYC1 CYCS CYP51A1 CZIB D2HGDH DAD1 DAP3 DAPP1 DARS1 DARS2 DBNL DBR1 DCAF13 DCAF7 DCAKD DCLRE1A DCP1B DCP2 DCPH1 DCPS DCTD DCXR DDB1 DDOST DDX10 DDX11 DDX18 DDX23 DDX24 DDX27 DDX31 DDX46 DDX47 DDX49 DDX51 DDX52 DDX54 DDX55 DDX56 DDX6 DELE1 DENR DEPDC5 DGAT1 DGLUCY DHCR7 DHDDS DHDH DHFR2 DHODH DHPS DHX15 DHX16 DHX29 DHX35 DHX37 DHX38 DHX57 DHX8 DIAPH1 DIMT1 DIS3 DIS3L2 DKC1 DLAT DLD DLST DMAP1 DNA2 DNAJA3 DNAJC1 DNAJC11 DNAJC17 DNAJC2 DNAJC21 DNAJC24 DNAJC7 DNAJC8 DNAJC9 DNLZ DNPEP DNPH1 DNTTIP2 DOHH DPH1 DPH2 DPH5 DPH6 DPH7 DPM1 DPM3 DPY30 DR1 DRAP1 DRG1 DRG2 DROSHA DSCC1 DSN1 DTD1 DTYMK DUS1L DUS2 DUS3L DUS4L DUSP12 DUT DXO EARS2 EBNA1BP2 ECD ECPAS EDC3 EDC4 EDEM1 EDF1 EEF1AKMT2 EEF2 EFL1 EFTUD2 EIF1AD EIF2A EIF2AK4 EIF2B1 EIF2B2 EIF2B3 EIF2B4 EIF2B5 EIF2S1 EIF2S2 EIF2S3 EIF3A EIF3B EIF3D EIF3E EIF3F EIF3G EIF3H EIF3I EIF3J EIF3M EIF4A2 EIF4A3 EIF4B EIF4G2 EIF5 EIF5B EIF6 ELAC2 ELL ELOF1 ELP1 ELP2 ELP3 ELP4 ELP5 ELP6 EMC1 EMC2 EMC3 EMC4 EMC6 EMC7 EME1 EMG1 ENOPH1 ENY2 EPRS1 ERCC1 ERCC2 ERCC3 ERCC5 ERCC6 ERG28 ERGIC2 ERGIC3 ERH ERMP1 ESF1 ESPL1 ETF1 ETFA ETFB ETFDH EXOC1 EXOC2 EXOC3L1 EXOC4 EXOC5 EXOC7 EXOC8 EXOSC1 EXOSC10 EXOSC2 EXOSC3 EXOSC4 EXOSC5 EXOSC6 EXOSC7 EXOSC8 EXOSC9 FA2H FAAH FAHD1 FANCM FARS2 FARSA FARSB FAU FBH1 FBL FBXO9 FCF1 FDFT1 FDPS FDXR FECH FEN1 FH FHIT FIP1L1 FIS1 FLAD1 FNTA FPGS FRG1 FTSJ1 FTSJ3 FXN G3BP1 G6PD GALE GALK2 GALT GAMT GANAB GAR1 GART GATA6 GATB GBF1 GCH1 GCLC GCLM GCN1 GCSH GDA GEMIN2 GET1 GET3 GET4 GFER GFM1 GFM2 GID8 GINS1 GINS2 GINS3 GLDC GLE1 GLMN GLO1 GLRX3 GLRX5 GLUL GMPPA GMPPB GMPS GNB1L GNL2 GOSR1 GOSR2 GOT2 GPAT3 GPATCH1 GPATCH4 GPCPD1 GPD2 GPI GPKOW GPN1 GPN3 GPS1 GPX7 GRHPR GRTP1 GRWD1 GSR GSS GTF2A2 GTF2B GTF2E1 GTF2E2 GTF2F1 GTF2F2 GTF2H1 GTF2H4 GTF3C2 GTF3C3 GTF3C4 GTF3C5 GTPBP10 GTPBP3 GTPBP4 GUK1 H6PD HACL2 HASPIN HAT1 HBS1L HCCS HDDC2 HDHD3 HDLBP HEATR1 HEATR3 HEMK2 HGH1 HIBCH HID1 HIKESHI HIRA HLCS HM13 HMBS HMGCR HSCB HSD17B7 HSPA14 HSPA5 HSPA9 HSPBP1 HSPD1 HSPE1 HTATSF1 HUWE1 HYOU1 IAH1 IARS1 IARS2 IBA57 IBTK IDE IDH3A IDH3G IDNK IER3IP1 IFRD1 IGBP1 IGF2R IGHMBP2 IK IMMT IMP3 IMP4 IMPACT INCENP INO80 INO80B INO80C INPP5J IPMK IPO11 IPO13 IPO4 IPO9 IPPK ISCA1 ISCA2 ISCU IST1 ISY1 ITPA IVL IWS1 JMJD4 JMJD7 KARS1 KAT5 KDM1B KDSR KGD4 KHDC4 KIF11 KIF22 KIF5B KIFC1 KIN KMT2E KNL1 KNOP1 KPNB1 KRI1 KRR1 KTI12 LAMTOR1 LAMTOR2 LAMTOR3 LAMTOR4 LAP3 LARS1 LARS2 LAS1L LCLAT1 LCMT1 LEMD2 LEMD3 LENG1 LENG8 LEO1 LIAS LIG1 LIG4 LIPT1 LIPT2 LMBRD2 LNPK LONP1 LONRF1 LRRC57 LSG1 LSM1 LSM2 LSM3 LSM4 LSM5 LSM6 LSM7 LSS LTA4H LTN1 LTO1 LTV1 LYAR LYRM4 LYRM7 MAD1L1 MAD2L1 MAEA MAF1 MAIP1 MAK16 MAN1B1 MAN2C1 MAP3K4 MAPK7 MAPKAP1 MARS2 MASTL MAU2 MCAT MCM10 MCM2 MCM3 MCM4 MCM5 MCM6 MCM7 MCMBP MCTS1 MDC1 MDH2 MDN1 MDP1 MEAF6 MECR MED1 MED11 MED14 MED17 MED18 MED20 MED21 MED22 MED27 MED31 MED4 MED6 MED7 MED8 MEMO1 METAP1 METAP2 METTL1 METTL18 METTL21C METTL6 MFAP1 MGLL MGMT MICOS10 MINPP1 MIOS MIPEP MIX23 MLH1 MLST8 MMGT1 MMS19 MNAT1 MOCS3 MOGS MON2 MOSPD2 MPC1 MPC2 MPHOSPH10 MPHOSPH6 MPI MPPE1 MPV17 MRE11 MRGBP MRI1 MRM1 MRPL1 MRPL10 MRPL11 MRPL12 MRPL13 MRPL15 MRPL16 MRPL17 MRPL19 MRPL2 MRPL22 MRPL23 MRPL24 MRPL27 MRPL28 MRPL3 MRPL30 MRPL32 MRPL33 MRPL35 MRPL36 MRPL38 MRPL4 MRPL40 MRPL41 MRPL43 MRPL44 MRPL46 MRPL47 MRPL49 MRPL54 MRPL9 MRPS10 MRPS11 MRPS12 MRPS14 MRPS15 MRPS16 MRPS17 MRPS2 MRPS21 MRPS23 MRPS25 MRPS33 MRPS35 MRPS5 MRPS6 MRPS7 MRPS9 MRRF MRTO4 MSH2 MSH6 MSMO1 MSRA MSTO1 MT-ATP8 MT-CO1 MT-CO2 MT-CYB MTAP MTFMT MTHFD1 MTHFR MTHFS MTIF2 MTIF3 MTO1 MTOR MTREX MTRR MTX1 MUTYH MVD MVK MYBBP1A MYG1 NAA20 NAA25 NAA30 NAA35 NAA50 NACA NADK NADSYN1 NAE1 NAF1 NAGS NALCN NAPRT NARS1 NARS2 NASP NAT10 NAT9 NAXD NBAS NBN NBR1 NCAPD2 NCAPG NCAPH NCBP1 NCBP3 NCDN NCKIPSD NCOR1 NCS1 NDC1 NDC80 NDOR1 NDUFA9 NDUFAB1 NDUFAF1 NDUFV1 NEDD8 NEMF NFS1 NFU1 NFX1 NFYB NFYC NGDN NGLY1 NHP2 NIF3L1 NIFK NIP7 NIPBL NIT1 NIT2 NLE1 NMD3 NOA1 NOB1 NOC2L NOC3L NOC4L NOL10 NOL11 NOL12 NOL6 NOL8 NOL9 NOLC1 NOM1 NOP10 NOP14 NOP16 NOP2 NOP53 NOP56 NOP58 NOP9 NPEPPS NPLOC4 NPRL2 NRDE2 NSA2 NSDHL NSF NSL1 NSMCE1 NSMCE2 NSRP1 NSUN2 NSUN5 NT5E NUBP1 NUCLEOLIN NUDC NUDT12 NUDT5 NUDT8 NUF2 NUFIP1 NUP107 NUP153 NUP155 NUP160 NUP188 NUP205 NUP214 NUP35 NUP37 NUP42 NUP50 NUP54 NUP58 NUP85 NUP88 NUP93 NUP98 NUS1 NUTF2 NVL OAT OCRL OGFOD1 OLA1 OMA1 OPA3 OPLAH ORC1 ORC3 ORC4 ORC6 OSBPL3 OSGEP OTC OXA1L OXLD1 OXSM PA2G4 PAF1 PAICS PAK1IP1 PAM16 PAN2 PAN3 PANK4 PAQR3 PARK7 PARS2 PASK PATL1 PAXIP1 PBDC1 PBLD PBRM1 PC PCF11 PCID2 PCNA PCNT PCSK7 PCSK9 PCYT2 PDCD11 PDCD2 PDCD5 PDCD6IP PDE12 PDHB PDHX PDPK1 PDSS1 PDXK PDXP PELO PELP1 PEMT PES1 PET117 PEX1 PEX12 PEX13 PEX14 PEX16 PEX19 PEX6 PEX7 PFAS PFDN1 PFDN2 PFDN4 PFDN5 PFDN6 PFN4 PGAP1 PGAP3 PGD PGGT1B PGLS PGM3 PGS1 PHB1 PHB2 PHF12 PHF3 PHF5A PHGDH PI4KA PI4KB PIF1 PIGB PIGG PIGK PIGM PIGN PIGP PIGS PIGT PIGX PIK3C3 PIK3R4 PIKFYVE PIN1 PINX1 PIPOX PISD PITHD1 PITRM1 PLAA PLPBP PLPP5 PLRG1 PM20D1 PMPCA PNKD PNN PNO1 PNP PNPO POLA1 POLA2 POLD1 POLD2 POLD3 POLE POLE2 POLE4 POLH POLR1A POLR1B POLR1C POLR1D POLR1E POLR1F POLR1G POLR1H POLR2A POLR2B POLR2C POLR2D POLR2E POLR2F POLR2G POLR2H POLR2I POLR2K POLR2L POLR3A POLR3B POLR3C POLR3D POLR3E POLR3F POLR3H POLRMT POMP POMT1 POMT2 POP1 POP4 POR POSTN POT1 PPAN PPAT PPCS PPHLN1 PPID PPIE PPIH PPIL1 PPIL2 PPIL4 PPM1G PPM1L PPME1 PPOX PPP1R10 PPP1R16A PPP1R2 PPP1R7 PPP4C PPP5C PPP6C PPT1 PPTC7 PPWD1 PRC1 PRCC PRDX2 PRDX5 PREB PRELID1 PRIM1 PRIM2 PRKCSH PRMT3 PRMT5 PRP4K PRPF18 PRPF19 PRPF3 PRPF31 PRPF38A PRPF39 PRPF4 PRPF6 PRPF8 PSAT1 PSMA1 PSMA2 PSMA3 PSMA4 PSMA5 PSMA6 PSMB1 PSMB2 PSMB4 PSMB7 PSMC1 PSMC2 PSMC3 PSMC4 PSMC5 PSMC6 PSMD1 PSMD10 PSMD11 PSMD12 PSMD13 PSMD14 PSMD2 PSMD3 PSMD4 PSMD5 PSMD6 PSMD7 PSMD8 PSMD9 PSMF1 PSMG4 PSPH PTDSS2 PTGES3 PTPA PTRH1 PTRH2 PUDP PUM3 PUS1 PUS3 PUS7L PWP1 PWP2 PXMP2 PYM1 QNG1 QTRT1 QTRT2 RAB7A RABAC1 RABEPK RABGEF1 RABGGTA RABGGTB RABIF RACK1 RAD1 RAD18 RAD50 RAD51 RAD52 RAE1 RAN RANGAP1 RANGRF RAP1GDS1 RARS2 RB1CC1 RBBP6 RBKS RBM19 RBM22 RBM25 RBM28 RBM34 RBM42 RBM8A RBMX2 RBSN RBX1 RCC1 RCE1 RCHY1 RCL1 RDH14 RER1 REV3L REX1BD REXO1 REXO2 REXO4 RFC1 RFC2 RFC3 RFC4 RFC5 RFK RFT1 RGP1 RHEB RIC1 RICTOR RIDA RINT1 RIOK1 RIOK2 RMND1 RNASEH1 RNASEH2A RNASEH2B RNASEH2C RNF10 RNF126 RNF13 RNF145 RNF40 RNF8 RNGTT RNMT RNPS1 ROGDI RPA1 RPA3 RPAP1 RPAP2 RPE RPF1 RPF2 RPIA RPL10A RPL11 RPL12 RPL13 RPL13A RPL14 RPL15 RPL17 RPL18 RPL18A RPL19 RPL21 RPL22 RPL23 RPL23A RPL24 RPL27 RPL27A RPL28 RPL29 RPL30 RPL31 RPL32 RPL34 RPL35 RPL35A RPL36 RPL37 RPL37A RPL38 RPL4 RPL5 RPL6 RPL7 RPL7A RPL8 RPL9 RPLP0 RPLP1 RPLP2 RPN1 RPN2 RPP30 RPP40 RPS10 RPS11 RPS12 RPS13 RPS14 RPS15 RPS15A RPS16 RPS17 RPS18 RPS19 RPS2 RPS20 RPS21 RPS23 RPS24 RPS25 RPS26 RPS28 RPS29 RPS3 RPS3A RPS5 RPS6 RPS7 RPS8 RPS9 RPSA RPTOR RPUSD2 RRM1 RRP12 RRP15 RRP36 RRP7A RRP8 RRP9 RRS1 RSL1D1 RSL24D1 RTF1 RTF2 RTN4IP1 RUVBL1 RUVBL2 RWDD1 SACM1L SAE1 SAMD4B SAMM50 SAP30BP SARS2 SART1 SART3 SBDS SC5D SCAF8 SCFD1 SCYL1 SCYL2 SDAD1 SDE2 SDHA SDHAF2 SDHAF3 SDHAF4 SDHB SDHC SDHD SEC13 SEC61B SEC61G SEC62 SEC63 SEH1L SELENOO SENP8 SERF1A SERGEF SET SETD2 SETD3 SETD6 SETX SF1 SF3A1 SF3A2 SF3A3 SF3B1 SF3B2 SF3B3 SF3B4 SF3B5 SFR1 SFT2D3 SGF29 SGO1 SH3GL1 SH3YL1 SHQ1 SIGMAR1 SIL1 SIN3A SIRT1 SKIC2 SKIC3 SKIC8 SKP1 SLC12A9 SLC25A1 SLC25A19 SLC25A21 SLC25A26 SLC25A3 SLC25A38 SLC2A13 SLC30A1 SLC33A1 SLC35C1 SLC35E1 SLC35F6 SLC35H1 SLC66A1 SLMAP SLU7 SLX9 SMARCAD1 SMARCB1 SMC2 SMC3 SMC4 SMC5 SMC6 SMNDC1 SMPD2 SND1 SNRNP200 SNRNP27 SNRNP40 SNRPA1 SNRPC SNRPD1 SNRPD2 SNRPD3 SNRPE SNRPF SNU13 SNW1 SNX1 SNX8 SOD1 SOD2 SORD SPC24 SPC25 SPCS1 SPCS2 SPCS3 SPOUT1 SPR SPTLC1 SPTSSA SPTY2D1 SQLE SQOR SRD5A1 SREBF1 SRFBP1 SRM SRP14 SRP19 SRP54 SRP68 SRP72 SRP9 SRPRA SRPRB SRR SRRD SRRM1 SRRM2 SRRT SRSF2 SRXN1 SSB SSBP1 SSRP1 SSU72 STAMBP STIP1 STK16 STOML2 STT3B STX16 STX18 STX5 STX8 SUB1 SUCLA2 SUCLG1 SUCO SUGT1 SUPT16H SUPT3H SUPT4H1 SUPT5H SUPT6H SUPT7L SUPV3L1 SURF1 SURF4 SURF6 SUZ12 SWT1 SYF2 SYMPK SYNE4 SYVN1 TACO1 TADA1 TAF10 TAF11 TAF12 TAF13 TAF2 TAF3 TAF4 TAF5 TAF8 TAF9 TALDO1 TAMM41 TANGO6 TAPT1 TARS2 TATDN1 TBC1D13 TBC1D16 TBCA TBCB TBCD TBCEL TBL3 TCF25 TCP1 TDG TDP1 TELO2 TERF2IP TEX10 TEX2 TEX261 TFIP11 TGDS TGFBRAP1 TGS1 THADA THG1L THNSL1 THOC1 THOC2 THOC3 THOC5 THOC7 THUMPD1 THYN1 TIGAR TIMELESS TIMM10 TIMM13 TIMM21 TIMM22 TIMM44 TIMM50 TIMM9 TIPIN TIPRL TKFC TLCD4 TMBIM4 TMCO4 TMED10 TMED2 TMED3 TMEM165 TMEM167A TMEM201 TMEM205 TMEM223 TMEM33 TMEM64 TMEM70 TMEM97 TMF1 TNPO3 TOLLIP TOMM22 TOMM5 TOMM70 TOPBP1 TP53BP1 TP53RK TPI1 TPP2 TPR TPRKB TPT1 TRAPPC1 TRAPPC10 TRAPPC13 TRAPPC2L TRAPPC4 TRAPPC5 TRAPPC8 TRAPPC9 TREH TRIAP1 TRIP11 TRIP12 TRIP4 TRMT1 TRMT11 TRMT112 TRMT13 TRMT44 TRMT5 TRMT6 TRMT61A TRNAU1AP TRNT1 TRPT1 TRRAP TRUB1 TSC1 TSC2 TSEN2 TSEN34 TSEN54 TSFM TSG101 TSN TSNAX TSR1 TSR2 TSR3 TSTD1 TTC17 TTC27 TTC39B TTC4 TTF1 TTI1 TTI2 TTK TTR TUFM TXNDC17 TXNDC9 TXNL1 TXNL4A TYMS TYW1 TYW2 TYW3 U2AF2 UBA2 UBA3 UBA5 UBA52 UBAC2 UBE2C UBE2G1 UBE2G2 UBE2H UBE2I UBE2J2 UBE2K UBE2M UBE2N UBE3B UBE3D UBE4B UBL5 UBLCP1 UBN1 UBR7 UBTF UBXN1 UBXN7 UCHL3 UCHL5 UCKL1 UFD1 UGP2 UMPS UNG UPF1 UPF2 UQCC1 UQCC3 UQCR10 UQCRB UQCRC2 UQCRFS1 UQCRH UQCRQ URB1 URB2 URI1 URM1 UROD UROS USE1 USO1 USP10 USP14 USP39 USP45 USP5 USP6NL USP7 USP8 UTP11 UTP15 UTP18 UTP20 UTP23 UTP25 UTP3 UTP4 UTP6 VAC14 VAMP4 VARS1 VBP1 VCP VMA12 VMA21 VPS11 VPS16 VPS18 VPS25 VPS28 VPS29 VPS35 VPS36 VPS39 VPS45 VPS52 VPS53 VPS54 VPS8 VTA1 WAPL WARS1 WARS2 WBP11 WDHD1 WDR1 WDR12 WDR18 WDR24 WDR26 WDR3 WDR33 WDR36 WDR4 WDR43 WDR44 WDR46 WDR48 WDR55 WDR59 WDR6 WDR70 WDR74 WDR75 WDR82 WDR89 WRAP53 WRNIP1 XAB2 XPA XPC XPNPEP3 XPO1 XPO5 XPOT XPR1 XRCC4 XRCC5 XRN1 XRN2 XYLB YARS2 YIPF6 YJU2 YJU2B YKT6 YME1L1 YOD1 YRDC ZC3H14 ZC3H15 ZC3H3 ZC3HC1 ZCCHC7 ZCCHC9 ZFC3H1 ZMAT2 ZMPSTE24 ZNF593 ZNF598 ZNF622 ZNHIT3 ZNHIT6 ZNRD2 ZPR1

Column: EMBJ-40-e107911-s003.xlsx-Table_EV2-Human_ortholog
Caption: of the Torin1‐resistant strain at each time point (detailed in Materials and Methods, Table **EV2**)  Table EV2  Click here for additional data file
Genes (1030): AADAT AANAT AAR2 AASDH AASS AATF ABCF1 ABCF2 ABT1 ACAT1 ACD ACLY ACP1 ACSF3 ACTR5 ACTR8 ADI1 ADK ADRM1 AHCY AHSA1 AIMP1 AK2 ALDH18A1 ALDH4A1 ALYREF AMT ANAPC1 ANKZF1 ANLN AP3D1 APEX2 APRT ARFGAP1 ARIH1 ARMC8 ARPC4 ASCC2 ASCC3 ASH2L ASL ASMTL ASNS ASPSCR1 ASS1 ATAD5 ATG12 ATG13 ATG14 ATG3 ATG9A ATIC ATP13A1 ATP5F1A ATP5F1B ATP5F1C ATP5ME ATP5MK ATP6V1D ATP6V1F ATP6V1H ATR AUP1 BCCIP BDP1 BIN3 BLTP2 BMS1 BNIP1 BOP1 BRAP BRD8 BRF1 BSDC1 BTAF1 BTF3 BYSL C1orf35 C9orf78 CABIN1 CACFD1 CAD CAPZB CARS1 CAT CCDC124 CCDC47 CCDC82 CCNDBP1 CCS CCT2 CCT3 CCT7 CD2BP2 CDC123 CDC20 CDC26 CDC37 CDC40 CDC45 CDC5L CDC6 CDC7 CDC73 CDK7 CDK9 CEBPZ CENPC CENPP CENPT CENPU CFDP1 CHAF1B CHMP2A CHMP3 CHMP6 CHMP7 CHTF18 CIAO2B CKAP5 CLINT1 CLNS1A CLPB CLSPN CNNM4 CNOT1 CNOT2 CNOT3 CNOT4 CNTRL COA7 COG2 COG3 COPA COPB2 COPE COQ3 CPOX CPSF1 CPSF2 CRISPLD2 CRYZ CS CSNK2B CSTF3 CTDNEP1 CTDP1 CTNNBL1 CTR9 CTSA CWC15 CWC22 CWC25 CWC27 CWF19L1 CXXC1 CYB5R4 CYCS CYP51A1 CYSTM1 DAPP1 DARS1 DBNL DBR1 DCAF7 DCLRE1A DCP2 DDX10 DDX23 DDX24 DDX31 DDX46 DDX47 DDX51 DDX54 DDX55 DDX6 DELE1 DEPDC5 DGAT1 DGLUCY DHDDS DHFR2 DHX16 DHX29 DHX35 DHX37 DHX57 DIAPH1 DIS3L2 DKC1 DLAT DLST DMAP1 DNA2 DNAJC1 DNAJC11 DNAJC2 DNAJC21 DNAJC7 DNAJC9 DNLZ DNMBP DNPEP DNTTIP2 DOHH DPH2 DPY30 DRAP1 DROSHA DSN1 DUS3L DXO EBNA1BP2 ECD EDC3 EDC4 EDF1 EEF2 EIF1AD EIF2AK4 EIF2B1 EIF2B2 EIF2B3 EIF2B4 EIF2B5 EIF2S1 EIF2S2 EIF2S3 EIF3A EIF3B EIF3D EIF3E EIF3F EIF3G EIF3H EIF3J EIF4A2 EIF4B EIF4G2 EIF5 EIF5B EIF6 ELL ELOF1 ELP1 EMC4 EME1 EMG1 EPRS1 ERCC1 ERCC3 ERCC5 ERCC6 ERGIC2 ERH ERMP1 ESF1 ESS2 ETF1 EXO1 EXOC1 EXOC2 EXOC4 EXOC5 EXOC7 EXOC8 EXOSC10 EXOSC4 FA2H FARSA FBL FDPS FEN1 FH FHIT FIP1L1 FLCN FTSJ3 FZR1 G3BP1 G6PD GALE GALT GATA6 GBF1 GCH1 GCN1 GCSH GDA GEMIN2 GET3 GID4 GID8 GLMN GLO1 GLUL GMPPB GNL2 GOSR1 GOSR2 GPATCH1 GPATCH4 GPCPD1 GPI GPKOW GPN1 GPS1 GPX7 GRHPR GRTP1 GRWD1 GTF2E1 GTF2E2 GTF2F1 GTF2F2 GTF3C1 GTF3C2 GTF3C3 GTPBP4 GUK1 HASPIN HAT1 HBS1L HCCS HDLBP HEATR1 HIBCH HID1 HIRA HJURP HLTF HMBS HMGCR HSD17B7 HSPA14 HSPA9 HSPBP1 HSPD1 HSPE1 HTATSF1 HUWE1 IAH1 IARS1 IBA57 IBTK IDH3G IDNK IFRD1 IGBP1 IK IMPACT INCENP INO80 INO80B INPP5J IPO13 IPO4 IPO9 IPPK IST1 ISY1 IVL IWS1 JAZF1 JMJD7 KARS1 KAT5 KDM1B KDSR KIF11 KIF22 KIFC1 KIN KMT2E KNL1 KNOP1 KPNB1 KRI1 KRR1 LAMTOR1 LAMTOR2 LAP3 LARS1 LEMD2 LEMD3 LENG8 LEO1 LIG1 LIG4 LMBRD2 LNPK LRRC57 LSG1 LSM7 LTN1 LTV1 LYAR LYRM4 MAD1L1 MAF1 MAN2C1 MAP3K4 MAPK7 MAPKAP1 MASTL MCM10 MCM2 MCM4 MCM6 MCM7 MCMBP MCTS1 MDC1 MDN1 MEAF6 MECR MED1 MED11 MED17 MED21 MED4 MED6 MED7 METAP1 METAP2 METTL18 MFAP1 MGLL MINPP1 MIOS MIS12 MIX23 MNAT1 MON2 MOSPD2 MPHOSPH10 MPHOSPH6 MPPE1 MRGBP MRPL24 MRPL43 MRPS5 MRPS7 MSH3 MSH6 MSTO1 MTHFD1 MTHFR MTOR MTREX MTRR MYBBP1A NAA20 NACA NADK NAF1 NALCN NARS1 NASP NAT10 NBN NCAPG NCAPH NCBP1 NCBP3 NCDN NCKIPSD NCOR1 NDC1 NEK10 NEMF NFATC2IP NFX1 NFYB NGDN NHEJ1 NHP2 NIFK NIPBL NMD3 NOC2L NOL10 NOL11 NOL12 NOL8 NOL9 NOLC1 NOM1 NOP10 NOP14 NOP2 NOP53 NOP56 NOP58 NOP9 NPLOC4 NRDE2 NSF NSRP1 NSUN2 NT5E NTHL1 NUCLEOLIN NUDT5 NUF2 NUP153 NUP155 NUP205 NUP214 NUP35 NUP42 NUP50 NUP54 NUP58 NUP85 NUP88 NUP93 NUP98 NVL OLA1 OPLAH ORC1 ORC2 ORC3 ORC4 OSBPL3 PA2G4 PAF1 PAICS PAM16 PAN2 PAN3 PAQR3 PASK PATL1 PAXIP1 PBRM1 PC PCF11 PCNA PCNT PDCD11 PDCD2 PDE12 PDHB PDPK1 PDXP PELO PELP1 PES1 PEX14 PFAS PFN4 PGD PGLS PGM3 PHF12 PHF3 PHF5A PHGDH PI4KA PI4KB PIF1 PIGG PIGP PIK3R4 PIKFYVE PIN1 PINX1 PLAA PLRG1 PMS2 PNKD PNKP PNN PNO1 PNP PNPO POLA1 POLD1 POLD2 POLD3 POLD4 POLE3 POLH POLR1A POLR1C POLR1E POLR1G POLR2A POLR2H POLR3A POLR3E POMT1 POMT2 POP4 POSTN PPAN PPAT PPHLN1 PPIL1 PPIL2 PPIL4 PPM1G PPM1L PPP1R10 PPP1R2 PPP4C PPP5C PPP6C PPWD1 PRC1 PRCC PRDX2 PRDX5 PRMT3 PRP4K PRPF18 PRPF3 PRPF31 PRPF38A PRPF6 PSMA1 PSMA2 PSMA3 PSMA4 PSMA5 PSMA6 PSMB4 PSMC1 PSMC2 PSMC6 PSMD1 PSMD11 PSMD14 PSMD2 PSMD3 PSMD4 PSMD7 PSMD8 PSMG3 PTDSS2 PTGES3 PTRH2 PUM3 PUS1 PUS3 PUS7L PWP2 QTRT2 RAB7A RABAC1 RABEPK RABGEF1 RACK1 RAD1 RAD18 RAD52 RAN RARS2 RB1CC1 RBBP6 RBBP8 RBM17 RBM19 RBM22 RBM25 RBM28 RBM34 RBM42 RBM8A RBMX2 RBSN RCC1 RCHY1 RECQL4 RFC1 RGP1 RHEB RIC1 RICTOR RIDA RIF1 RIOK2 RMI1 RMND1 RNF10 RNF126 RNF13 RNF40 RNF8 RNGTT RNMT RNPS1 RPAP1 RPE RPF2 RPL10A RPL12 RPL13 RPL13A RPL14 RPL15 RPL17 RPL18 RPL18A RPL19 RPL21 RPL22 RPL23 RPL23A RPL24 RPL27 RPL27A RPL28 RPL29 RPL30 RPL31 RPL32 RPL34 RPL35 RPL35A RPL36 RPL37 RPL37A RPL4 RPL5 RPL6 RPL7 RPL7A RPL8 RPL9 RPLP1 RPLP2 RPP21 RPS10 RPS11 RPS12 RPS13 RPS14 RPS15 RPS15A RPS17 RPS18 RPS19 RPS2 RPS20 RPS21 RPS23 RPS26 RPS28 RPS29 RPS3 RPS3A RPS5 RPS6 RPS7 RPS8 RPS9 RPSA RPTOR RRM1 RRP12 RRP15 RRP9 RSL1D1 RTF1 RTN4IP1 RUVBL2 RWDD1 SACM1L SAMD4B SAP18 SAP30BP SART1 SART3 SBDS SCAF8 SCFD1 SCYL1 SCYL2 SDAD1 SDE2 SEC13 SEC61B SEC62 SEC63 SEH1L SENP8 SETD2 SETD6 SETX SF1 SF3A1 SF3A3 SF3B1 SF3B2 SFR1 SFT2D3 SGF29 SGO1 SH3GL1 SH3YL1 SHQ1 SIN3A SIRT1 SKIC2 SKIC3 SKP1 SLC12A9 SLC2A13 SLC30A1 SLC33A1 SLC35C1 SLC35E1 SLC35H1 SLC66A1 SLMAP SLU7 SLX4 SLX9 SMARCAD1 SMARCB1 SMC3 SMC4 SMC6 SMNDC1 SMPD2 SND1 SNRNP200 SNRNP27 SNRPA1 SNRPD2 SNW1 SNX1 SNX8 SOD1 SOD2 SPR SPTY2D1 SQOR SREBF1 SRFBP1 SRM SRP14 SRP19 SRP72 SRP9 SRPRA SRR SRRD SRRM1 SRRM2 SRRT SRSF2 SRXN1 SSB SSRP1 STAMBP STT3B STX16 STX8 SUB1 SUPT16H SUPT5H SUPT6H SUPT7L SURF4 SURF6 SUZ12 SYNE4 SYVN1 TADA3 TAF10 TAF11 TAF12 TAF2 TAF3 TAF4 TAF5 TALDO1 TAPT1 TBC1D13 TBC1D16 TBCB TCF25 TCP1 TDG TELO2 TERF2IP TEX2 TFEC TFIP11 THADA THNSL1 THOC1 THOC2 THYN1 TIMELESS TIPIN TKFC TMCO4 TMEM201 TMEM64 TMEM97 TMF1 TOLLIP TOMM22 TOMM70 TOPBP1 TP53BP1 TPI1 TPP2 TPR TPT1 TRAPPC10 TRAPPC13 TRAPPC5 TRAPPC8 TRAPPC9 TREH TRIP11 TRIP12 TRIP4 TRMT11 TRMT5 TRMT6 TRMT61A TRNAU1AP TRPT1 TRRAP TRUB1 TSC1 TSC2 TSG101 TSNAX TSR1 TTC17 TTF1 TTK TUBGCP2 TUBGCP6 TXNDC9 TXNL1 TYW1 TYW3 U2AF2 U2SURP UBA2 UBA3 UBA5 UBAC2 UBE3B UBE4B UBN1 UBR7 UBTF UBXN1 UBXN7 UCHL5 UFD1 UGP2 UNG UPF1 UPF2 UQCRC2 UQCRH URI1 USE1 USO1 USP10 USP45 USP5 USP6NL USP7 USP8 UTP18 UTP25 UTP3 VAC14 VAMP4 VCP VPS11 VPS16 VPS18 VPS35 VPS39 VPS51 VPS52 VPS53 VPS54 VPS8 VTA1 WAPL WARS1 WDR1 WDR24 WDR26 WDR3 WDR4 WDR43 WDR44 WDR48 WDR59 WDR70 WRAP53 WRNIP1 WSCD1 XPA XPO5 XPR1 XRCC4 XRN1 XRN2 YIPF6 YJU2B YKT6 ZC3H14 ZC3H3 ZCCHC7 ZCCHC9 ZFC3H1 ZGRF1 ZNF598 ZNF622 ZNHIT6 ZNRD2 ZNRF2 ZPR1

Column: EMBJ-40-e107911-s006.xlsx-Table_EV3-Human_ortholog
Caption: 2‐fold phosphorylation change relative to starting levels within 40 min of Torin1 addition (Table **EV3**)  Table EV3  Click here for additional data file
Genes (109): ABCF2 ANLN ARFGAP1 ASCC3 ATG13 ATG3 ATG9A BSDC1 BYSL CARS1 CEBPZ CKAP5 CNOT1 CNOT2 CNOT3 COPB2 DAPP1 DELE1 DEPDC5 DHX29 DIS3L2 EDC4 EIF2B5 EIF2S2 EIF4B EIF4G2 EIF5B EIF6 ETF1 EXOC1 EXOC2 G3BP1 GATA6 GBF1 GPCPD1 GTF2E1 GTF2E2 GTF2F1 IBTK INPP5J IPO4 JAZF1 LAMTOR1 LRRC57 MAF1 MAP3K4 MCMBP MEAF6 MOSPD2 MRGBP MSTO1 NADK NCBP3 NCKIPSD NGDN NOP53 NUCLEOLIN NUP153 NUP214 NUP35 NUP50 NUP93 PAQR3 PI4KB PIK3R4 PINX1 PMS2 POLR3E PPHLN1 PRPF3 RABEPK RB1CC1 RBM17 RBM8A RGP1 RPL7A RPS3A RPS6 SAMD4B SEC61B SEC62 SETD2 SGF29 SIN3A SLC12A9 SLC66A1 SMC4 SMC6 SNRNP200 SNX1 SNX8 SPR SPTY2D1 SSB TAF12 TEX2 TMF1 TOLLIP TRAPPC10 TREH TSC1 TTK UNG USP45 VAMP4 WDR24 WDR44 WDR59 ZNF622
